Gene lists read by software from the paper's tables and supplementary files (Rummagene). Names were converted to human gene symbols, whatever the organism studied; row order is not kept.

Genes (57): SPG7, PGAP1, TFG, CYP7B1, SLC33A1, AMPD2, ERLIN1, AP4M1, PNPLA6, DDHD2, KIF1C, MARS1, AP4S1, MAG, NT5C2, B4GALNT1, ZFR, ZFYVE26, AP4B1, L1CAM, USP8, SPART, SPG11, VPS37A, REEP1, PLP1, MTRFR, ERLIN2, AP5Z1, WDR48, GBA2, FA2H, HSPD1, NIPA1, DDHD1, ARL6IP1, ALDH18A1, ENTPD1, CYP2U1, ATL1, REEP2, SPAST, C19orf12, KIF1A, GJC2, SPG21, FLRT1, RAB3GAP2, WASHC5, KIF5A, ARSI, CPT1C, RTN2, ZFYVE27, BSCL2, AP4E1, IBA57
Column: 10048_2016_495_MOESM2_ESM.docx-0-HSP_Locus
Caption: ExAC, variant impact, in silico prediction (SIFT and Polyphen2), known HSP genes (Supplementary Table **1**)  (DOCX 97 kb)

Genes (74): AP4E1, RAB3GAP2, VCP, BICD2, RTN2, IBA57, ARSI, FLRT1, WASHC5, SPART, ERLIN1, DDHD1, KIF1A, BSCL2, TFG, RNASEH2B, ATL3, GBA2, ATXN3, AP4S1, SLC16A2, B4GALNT1, VPS37A, ATL1, DDHD2, ZFR, L1CAM, MAG, CYP2U1, TTC19, ABCD1, SPG7, REEP1, MTRFR, C9orf72, REEP2, GAD1, ADAR, SLC33A1, CYP7B1, LYST, PLP1, CCT5, CYP27A1, C19orf12, PNPLA6, AP4M1, GJC2, AMPD2, AP5Z1, MT-ATP6, TECPR2, SPG21, GCH1, ATP2B4, HSPD1, IFIH1, WDR48, ENTPD1, KIF1C, SPAST, ZFYVE27, USP8, ZFYVE26, NT5C2, FA2H, AP4B1, PGAP1, SPG11, KIF5A, ARL6IP1, NIPA1, OPA3, ERLIN2
Column: 10048_2016_495_MOESM2_ESM.docx-0-Gene_Name
Caption: ExAC, variant impact, in silico prediction (SIFT and Polyphen2), known HSP genes (Supplementary Table **1**)  (DOCX 97 kb)

Genes (5): CYP2U1, GLB1, SPAST, DDHD2, PEX16
Column: 10048_2016_495_MOESM2_ESM.docx-2-Gene
Caption: ExAC, variant impact, in silico prediction (SIFT and Polyphen2), known HSP genes (Supplementary Table **1**)  (DOCX 97 kb)

Genes (13): KIF1C, DDHD2, LYST, ZFYVE26, B4GALNT1, REEP1, SPAST, FLRT1, REEP2, AP4E1, CYP2U1, USP8, DDHD1
Column: 10048_2016_495_MOESM2_ESM.docx-3-Gene
Caption: ExAC, variant impact, in silico prediction (SIFT and Polyphen2), known HSP genes (Supplementary Table **1**)  (DOCX 97 kb)

Paper: PMC5061846
